Paper: PMC13748999
Source: Rummagene, which extracts columns of genes from supplementary tables. Genes are given as human symbols even where the study used another organism, and not in the table's order.

Column: ADVS-9999-e78616-s003.docx-0-Gene
Genes (11): BMP4 ANGPT2 VEGFA FGFR2 BMP2 VCAM1 KDR GAPDH RUNX2 COL1A1 SMAD5
